Source: Rummagene, which extracts columns of genes from supplementary tables. Genes are given as human symbols even where the study used another organism, and not in the table's order.

Genes (15): MAP2 DMRT2 NOL11 PDZD2 KRT72 RAP1GAP2 SELP THSD4 RIMBP2 PLB1 MTCL1 ULK2 TXNDC2 TLE1 TMC2
Column: v1.xml-Table_2-Mapped_Gene_nearest_Gene

Genes (7): SYTL2 PTPN22 TBXAS1 LRBA RAD51B SLC26A3 HLA-DQB1
Column: v1.xml-Table_3-mapped_gene

Genes (11): DHFR MTHFD1 MTHFR GGH FPGS ITPA ATIC ABCB1 SLC19A1 AMPD1 ABCC2
Column: v1.xml-Table_4-Gene

Paper: PMC10782828
